Paper: PMC8617492 (part 1 of 5)
Gene lists read by software from the paper's tables and supplementary files (Rummagene). Names were converted to human gene symbols, whatever the organism studied; row order is not kept.

Column: pnas.2114326118.sd08.xlsx-Ast-gene_name
Genes (270): MAPT, MMD2, IL1RAPL1, ALCAM, SPOCK3, SLC25A29, FRMD4A, WWOX, COL5A3, DAAM2, STMN1, MSMO1, GAPDH, FDPS, ACTG1, RGS11, CACNA2D3, CNTNAP3B, TUBA1B, DOCK5, NCAN, OSBPL11, TPD52L1, BASP1, CNTNAP2, NLGN1, SNORC, TTLL7, PLD5, UNC5D, DTNA, PAMR1, GRIA1, ERBIN, CHPT1, ETNPPL, NAIP, ACADVL, EIF1, LDB2, TUBA1A, SNTG1, NEO1, ZMYND8, USP3, PLEKHA5, EGFR, GFAP, ACSS3, SLC27A1, FGF12, GADD45G, ID4, CHD2, BCAN, DENND2A, ADCY2, FKBP5, UST, EEPD1, ASPNAT, BEX3, RGS7, ARL17B, HMGCS1, CCND3, DYNLL1, MT-ATP6, GJA1, WLS, ARHGAP26, AHCYL1, CD38, VCAN, ST7, DNAH7, EEF1A1, TNK2, AKAP6, MKLN1, SHC2, RAPGEF3, ROBO2, CSMD1, EFEMP1, FTH1, REV3L, PCLO, ID1, ITGB4, PLP1, RPL19, HSPA8, KCNIP1, ATRNL1, ZMAT1, CLIP4, ID2, S100A1, RNF19A, SLC24A2, LRRC4C, UBC, LCNL1, CALM1, RHOBTB3, CALM3, PTN, DAAM1, SERF2, SELENOW, CALN1, IDI1, CAMK2N1, COLEC12, KNDC1, SRRM2, MFGE8, ADGRB1, CDH20, KCNN3, CKB, HPSE2, AQP1, DDIT4, TMEM259, BCKDHB, APOE, ADAMTSL3, TEX9, SNAP25, C1QTNF4, BMPR1B, PEBP1, C2orf72, COL21A1, FSTL5, ID3, KANSL1, LRMDA, MT3, S100B, RASL10A, SEC14L1, HIF3A, UQCR10, ENO1, AKT3, PPFIA2, ATP1B1, UCHL1, CST3, OAF, ZC3H12C, BICC1, SCD, JUND, MT-ND3, RBFOX1, CNTN1, NDRG2, SLC25A48, USP54, CSPG5, RHBDL3, CAB39L, THSD7A, SHISA6, OLFM2, PGCKA1, CHCHD2, LRRC7, ENTREP1, GABBR1, L3MBTL4, HES4, CTXND1, CACNA1A, KCNIP4, DISP3, DBI, CEP85L, MT-ND4, MDGA2, JUN, DCHS2, CIRBP, TUBB2A, CRYAB, RPL41, CLU, FBXO2, CPNE8, SERINC5, GRID2, RALYL, RNF150, SYT1, PRKCB, FMNL3, PRDX1, TMSB10, PARD3, CD44, EGLN3, CADPS, SAT1, ZNF98, EPHB1, GMPR, DIO2, KCNQ3, UBB, LMNTD1, ACSS1, NKAIN4, SNRNP70, PTPRD, LRFN5, B4GALNT4, VSNL1, EPHA6, SLC7A2, TRPM3, AHNAK, LRRC3B, ITGB8, NRXN3, SIGIRR, CCK, VEGFB, AIFM3, UTY, DCLK1, MT1X, COXFA4, SH3BP2, AGBL4, SLC24A4, TAFA1, MVD, TSPOAP1, RPS15, HES5, RYR3, KCNQ5, GPC1, SLC8A1, MARCHF3, USP9Y, SLC14A1, OLFM1, SCARA3, H3-3B, GRIN2C, TMEM132A, XKR6, SDC4, PPP1R3C, DGKZ, NPL, KHDRBS2, SNTA1, TMEM132C, AFF3, SEMA5A, NRGN, GRM3, RIMS2, COL16A1

Column: pnas.2114326118.sd08.xlsx-End-gene_name
Genes (654): BTG2, NOSTRIN, HSPA1A, FLI1, RORA, ATL2, ARL15, OTUD7A, MAP3K8, HSPA1B, CX3CL1, RBMS2, ABHD2, MCC, PROCR, STMN1, MSRA, SRSF3, PDE7A, MAP7, HADHA, KAZN, AKAP6, ACKR3, CTNNAL1, GALNT18, GABARAPL1, ZEB1, FBN1, ENAH, BCAP29, VCL, OCLN, PCSK5, DPYD, LDLRAD3, MYL6, UAP1, SLC12A6, GALNT15, RANGAP1, GIMAP4, ATP11A, FAM107A, ABCD3, SOX6, DCLK1, DISC1, ZNF322, CHSY1, SPPL3, EIF2AK3, MFSD2A, JUN, RTN1, OSMR, TAGLN, XRRA1, IL1RAPL1, IRAK3, PDE5A, PXN, GABBR2, DPYSL2, ARHGEF3, CAPN7, GGT5, CHD1, RHOA, GNG11, RNF220, HES1, BHLHE40, ARID5A, OPCML, DIAPH2, DLL4, TANC1, H2AC6, SH3BGRL2, IGBP1, C11orf96, PRKCB, MCAM, KMT5B, PRMT9, CPE, ATP8A1, ROR1, PALLD, LMBR1, SLC4A4, RPS20, CFH, ADGRL2, AP3S1, SMARCA4, PRKG1, ERC1, NCALD, DNAJB1, DUSP5, FLVCR2, ITGA1, PRUNE2, EXT1, ANGPT2, CPNE8, MT1E, BSG, C1orf198, ARFGEF3, NOTCH3, THRB, MGP, RIGI, SLC26A2, ARHGAP31, EBF1, PURA, SLC5A6, CFLAR, KLF4, EPHA4, IL18R1, PDK4, HSPH1, SUSD6, CERS6, H3-3B, SYNE2, ATG5, YWHAQ, SRFBP1, ZFP36, TRRAP, STK3, PTTG1IP, MT-ND3, SERINC5, ITGA6, RBPMS, THSD7A, XKR6, GUK1, FOS, ITSN1, MAML3, CBLL1, ANKH, FHL1, ERG, PREPL, WTIP, DDHD1, CHST15, ADCY9, MT-ND5, CNNM2, NR4A3, NUDC, KSR1, TBX18, DIP2C, SRARP, PHPT1, TMEM184C, INPP1, ID3, WWTR1, MYH11, KTN1, HRCT1, ACADSB, BCAS2, SH3BP4, BMP6, NUAK1, ID2, LRP11, TF, USP9Y, FBXL2, TRMT9B, PIP5K1B, PAXX, TMSB10, TMEM245, DEPP1, PPP2R2B, TBL1XR1, FOSL2, RNLS, HS6ST3, CCDC122, RNF152, PDGFB, SNX25, NALF1, SORBS1, GPC6, MYO1E, CCDC141, TRABD2B, UBE2Z, RANBP2, SOX7, SLC1A1, SLC20A1, KLHDC10, KANK3, LAMP2, RAPGEF4, GRK5, ADGRL4, CNKSR3, SRSF5, CYYR1, SMURF1, GULP1, GPR85, PLAT, MYLK, ARL17B, PPM1D, ANO2, CAP2, ATF3, ZBTB16, SYTL2, HSD17B4, RSRP1, SLC1A3, SLIT3, TIMP2, BACH2, LHFPL2, PPP1R12B, ISM1, SGPP2, LRRFIP1, NSF, ERI3, CKMT2, KHDRBS3, DEPTOR, UBA2, HES4, PPP1R12A, HSPB1, IQCJ-SCHIP1, TMTC4, SGCD, PRMT2, WDR45B, JUNB, STK38L, ACSL5, NIPSNAP2, SH3GL3, COL4A1, FBXO32, L3MBTL4, GRB10, PPP3CB, PPP1CB, TAMM41, FRMD4B, RHOB, BLZF1, RIPK1, ESYT2, CHSY3, CEBPD, WASF2, MTURN, JAZF1, KCNAB1, ETV6, SGK1, PAPSS2, TCF7L1, SEC14L1, RHOJ, MT1M, CDH13, ST18, RGS6, PPP2R3A, TTC27, INPP5A, CLU, ADAMTS1, SCARB1, COXFA4L2, CCDC3, ST8SIA4, BMERB1, SLC8A1, PKM, IL4R, MBP, PLCE1, CDK17, CACNA1C, CXCL12, MT2A, KDM5D, GHR, JUND, ACTG1, MPP7, RASGRP2, TGM2, CCNL1, DLG1, DPP10, MYOM1, NBL1, TUSC3, ATP8B1, STOM, SYNPO2, SPRED2, OSBPL1A, MRRF, CCDC6, PDZRN4, PDE3A, CRY2, SNRPD2, PPFIBP1, H1-10, RELL1, STPG2, DGKB, TM4SF1, PRDM16, LRP1B, IMMP2L, ANKRD36C, SSBP3, MTHFD1L, ZMPSTE24, PRKD1, CDYL2, TMPO, MARK1, ADCY5, DAP, TCN2, TOP1, RPL10, DAPK3, UBA5, COBL, CPD, MARCHF3, SMARCC1, ARHGAP29, COL18A1, MT-ND1, ATP2A2, PCDH9, S100A10, KCNMA1, CAPN2, ADAMTS8, TSC22D3, HABP4, CORO1C, PALD1, ANTXR1, CC2D2A, NPAS2, SEMA5A, CTNNA2, MOB3B, TMTC2, MAN2A1, CRISPLD2, PDLIM5, KCNMB4, HSPA5, CGNL1, BGN, FBXO9, VWF, BNC2, LEPR, KCTD8, PLPP1, STAMBP, INPP4B, ANKS1A, KLF2, PDE3B, CDH6, NRP2, PLA2R1, CCSER1, PON2, RPRD1A, CBL, NRGN, LRMDA, ARHGEF10L, PGM5, LARP7, VIRMA, CPED1, VAT1, MACROD2, CNTNAP3B, IFITM3, RPS6KC1, SLC16A1, ADAM9, DCP1B, NKAIN2, SLC22A23, IFNAR1, FLRT2, TMEM132C, DLC1, DUSP1, CHMP4B, IGIP, RANBP17, BCAR1, TMEM165, SMAD9, FMNL2, HEY1, PPM1B, FRMD5, ICAM1, EGR1, ANKLE2, PSMD13, IRAK1BP1, NTN1, IFNGR1, KCNIP4, TGFBR2, ROCK2, CAPZA1, COL6A2, ITGA2, PERP, GPM6A, AUH, CNTN5, LTBP1, HLF, PALMD, CRYBG3, COL4A2, NBPF11, AFF3, WWP2, SLC2A3, VAPA, PTPRJ, ARHGAP6, ID1, DMD, AOPEP, FDPS, PELI1, EFNA5, CNP, JCAD, CD109, TPM4, TNRC18, IL17RD, ADAMTS9, FLNA, SLC15A4, MYL9, BMPR1A, FZD4, CSRP1, MCTP1, SLC35G2, R3HDM1, BICD1, KANK1, PACSIN2, EEF1D, NCAM2, ADH5, PCDH11Y, LRRC32, LCORL, CACNA2D1, PCDH7, EDN3, DTNA, IL13RA1, GPM6B, COL8A1, PTPRB, MAP1LC3A, MAOA, SHROOM4, TBC1D1, FGFR1, IGFBP4, ADM, ANGPT1, HSP90AA1, HLA-B, UQCR10, DGKI, CSGALNACT1, ARHGAP42, S1PR1, PLCG2, RYR2, NCOA5, CCDC107, MOG, GRIN2A, SUB1, C2orf76, SCYL3, LPP, UNC13C, ZBTB10, GPD2, ACER2, ELOVL7, GRK3, RCSD1, ZFHX3, TIMM23B, ALPL, IFRD1, PIP4K2A, ELL2, JAG1, FBXL20, YPEL2, PCDH11X, RPL14, ITGA8, FKBP5, HIPK1, SLC38A11, SLC26A5, CMTM8, ATP7B, CAVIN2, CP, SLMAP, ZNF430, CSRP2, ELN, ZNF366, FRY, USP48, BTAF1, ITPR1, TNIK, FRMD4A, MAST4, EOGT, PITPNB, TSPAN9, MDC1, HEY2, GNA13, CNST, CEMIP, ATP13A3, ATP1B3, TNIP1, MT1X, ST3GAL6, DNAJC6, ZNF331, ZDHHC9, COG5, KIAA1549, CDIN1, EDN1, MPRIP, MIOS, ZNF302, GIMAP8, FILIP1L, BASP1, TRIM23, MYO1B, CCK, ITPKC, TMEM123, CALD1, FOXQ1, HSPG2, SEMA3G, AKAP12, FTL, SGIP1, CERCAM, PDLIM3, PPFIA2, ANK3, CA4, STK24, NRAS, TTN, KCNT2, CEMIP2, CACNB2, PLP1, CREB5, TPM2, ST6GALNAC3, SDK1, ATOH8, SLCO4A1, NR4A1, ARID5B, NR4A2, NDEL1, HIVEP1, RIMKLB, ERO1A, IER2, ERBB4, ACTA2, MCF2L, CACNA2D3, SYBU, CCN1, RPGR, ARHGAP10, PRKAR1A, RFX3, RCAN2, PHACTR2, DNAJC5, IFIT3, FBXL7, NBEAL1, CYCS, NT5C2, MSN, SETBP1, ZNF141, FIG4

Column: pnas.2114326118.sd08.xlsx-Ex-gene_name
Genes (166): MT-ND4, TMEM160, MT-ND5, NAV3, THY1, KCTD8, BEX2, SKP1, MAGI2, SERPINI1, CRLF3, BRK1, RPL41, TUBA4A, PTPRN, SEMA3A, TNRC6A, REEP5, PDXDC1, HES4, ITM2B, SPRN, REDIC1, EPHA7, SPDYE3, CAMK2N1, ARPP19, MAP1LC3A, ERBB4, DGKG, PCMT1, LRP1B, C1QTNF4, ARL17B, WSB2, HOMER1, SPAG16, PCDH11Y, TTC9B, MT-CO3, CKB, CRYM, ENC1, LDHB, MT-CO1, CSMD3, CES4A, RTN1, STMN2, PDE10A, NPTXR, ROBO2, LSAMP, CA10, CADPS2, MT-CO2, MT-ND2, FER, RPS6KA5, RHEB, BEX1, DLC1, PCSK1N, BNIP3, RPS6KA2, EIF1, YWHAH, MT-ATP6, PDZRN4, HPCA, CUX2, UCHL1, AP2M1, MAPK4, ADGRB2, GAPDH, TUBA1A, PGM2L1, SEZ6L2, BBLN, KIAA1217, SCG5, ZNF385D, GABARAPL2, SPOCK3, RASL10A, ARHGAP10, SORT1, GOT1, NFIA, NRG1, SNX3, RHBDL3, CCDC85B, TIMP3, ARF5, NEFL, STMN1, MT-ND1, ATP1B1, ATP6V0B, CHCHD2, TUBB2A, HSPA8, FTH1, STX1A, CCBE1, NREP, PLXDC2, INPP4B, HS3ST4, PDE7B, LINGO1, PTMS, SYP, TMEM59L, MCTP1, CYP46A1, GRIP1, DYNLL1, VDAC1, AP1S1, NRGN, HOPX, ATP5MC3, ATP6AP2, FKBP5, NRN1, ARHGDIG, ATP1A1, CALM3, CEP112, CCK, DRC2, CYCS, SARAF, ASIC2, MT-ND3, RAB11A, TUBA1B, CTXN1, TOX, RTN4, P2RY14, TMSB10, ANTKMT, RGS4, HSP90AA1, GUK1, TTYH1, MEIS3, ROBO1, MDH1, HINT1, SERPINE2, BEX3, GPC5, ADAMTSL1, BASP1, CD81, UQCR10, SELENOW, MT-CYB, ITM2C, OLFM1, PCDH15

Column: pnas.2114326118.sd08.xlsx-Inh-gene_name
Genes (77): RPL41, HINT1, CAMK2N1, TUBA1B, MT-ND5, C1QTNF4, RPL15, THY1, SST, CXCL14, HSPA8, PLP1, EIF1, MT-ND1, TMEM59L, FTL, BEX1, TUBA1A, GABARAPL2, ZNF124, MT-CO1, ATP5IF1, PDE5A, MT-CO3, PTGR1, VGF, MT-CYB, CHCHD2, CCDC85B, SARAF, SCG2, HES4, GAPDH, CKB, ATP6V0B, MT-ATP6, SPDYE3, UBB, MT-ND4, PDXDC1, TUBB2A, ATP6V0E2, CCK, MT-ND2, PCDH11Y, MDH1, SCG5, TIMP2, CALY, VIP, FTH1, ARL17B, BEX2, SLC22A17, SELENOW, CRH, CEMIP, FILIP1L, TAC1, MAP1LC3A, BICC1, COXFA4, MT-ND3, LY6H, TAC3, DYNLL1, ATP1B1, BACH1, SLC32A1, REDIC1, MT-CO2, HOOK2, BEX3, TMEM144, RPL10, PNOC, CRLF3

Column: pnas.2114326118.sd08.xlsx-Mic-gene_name
Genes (228): OPRM1, CEBPD, CST3, SLC11A1, LRP1B, IGF2R, DOCK5, IER3, MS4A6A, PTPN2, NIBAN1, KCNIP1, TMEM156, HAMP, HSPA1A, CYBA, DENND3, PDE4DIP, LRRFIP1, SH3RF3, NAALADL2, SMIM35, MAMDC2, PMEPA1, PSD3, JUN, PER3, PTPN1, ZMAT3, LGMN, ETS2, MT-ND3, CPM, GAL3ST4, ARID5A, GAPDH, SERPINB9, FKBP5, MT-CYB, MT-ND4, STMN1, TSPAN14, SSH2, STAT3, KLHL5, FOS, LILRB1, LCP2, SLC2A9, PPARD, BCL2L1, OXR1, RPL15, LSAMP, SSBP2, ALOX5, ADAP2, RNF150, TPK1, JUNB, DPYD, PLB1, GOLGA4, SPATA6, LPAR5, FCGR2A, NME3, NECTIN3, HCLS1, SPTLC2, GLDN, HSPA8, PDE4B, CCND3, FAM177B, HLA-C, LAP3, DDX5, SLC25A37, GRIP1, ADGRB3, HSPA1B, MLXIPL, CD81, SRGAP1, ARHGAP15, ARHGAP25, SYTL3, GRN, NHSL1, PTCHD4, SIPA1L1, SHTN1, USP53, RPS6KA2, NRGN, P2RY13, JAK3, ATP2B4, SLC2A5, JDP2, TLR2, ADGRG1, SLC2A3, LRRC37A3, ZFP36L2, RASSF8, DUSP1, CKB, PLCL1, FOXP1, MT-CO3, OLR1, TPCN1, PSTPIP2, SHOC1, OLFML3, DPP10, B2M, CX3CR1, LIMK2, GRID2, RHBDF2, MARCHF1, UBC, ALCAM, CHSY3, IGF1, LTC4S, PADI2, RAB11A, MT-ND1, HSPH1, HLA-B, IL1B, WNT5A, FTL, CDKN1A, ZBTB16, CHSY1, ESRRG, CHST11, DENND11, MT-CO1, NAV2, PRKCH, ARL17B, TMEM178B, RPL41, MT-ND2, CEMIP2, ZEB1, KCNMA1, ETV6, CACNB2, NCK2, SLA, DDX21, RNF149, CCK, DPYS, CH25H, ACSL1, FOLR2, SAMSN1, MED12L, MAP4K4, BCL2, HSP90AA1, MARCKS, APOE, PLD4, TMSB4X, ANOS1, ID2, CARD11, TNFRSF10D, CACNA1A, MCF2L2, MSR1, POU2F2, ARHGAP26, SLC1A3, IL4R, SH3RF1, SRGN, SCIN, ABL2, PDK4, TNFRSF21, SLIT2, TMEM163, TYROBP, KANSL1, CADPS2, CPEB4, CA8, TGFBR1, MT-ATP6, CSGALNACT1, ASTN1, HTRA1, CD83, C1QC, NRXN1, ACER3, IL1RAP, C1QB, DTNA, SRGAP3, PID1, HDAC4, FMN1, VSIG4, LRRTM4, CECR2, RHOB, MT-CO2, ITM2B, TANC2, GPR34, SDK1, IGSF21, SPP1, C1QA, PHC2, AFF3, GPR183

Column: pnas.2114326118.sd08.xlsx-Oli-gene_name
Genes (136): XKR6, SYT1, PDE1C, CLDND1, NAV3, PDK4, ADARB2, LRP2, RNASE1, RPL41, CKB, CMTM5, PREX2, FTH1, ELOVL1, SPOCK1, ZNF652, PPP1R14A, ATP6V0B, ZFYVE16, GALNT13, ARL17B, LSAMP, DHCR24, PTPRM, MAGI1, FKBP5, LRP1B, UBB, HSPA8, ROR1, TMEM165, NLGN4X, RBFOX1, ST6GALNAC3, LRRTM3, SGCD, EPB41L4A, SLC6A8, TMTC4, FUT9, EML1, SAMD4B, MAG, PIP4K2A, PIEZO2, ROGDI, CSMD3, ERBIN, CRYAB, SAMHD1, MDGA2, FEZ1, L3MBTL4, PPFIBP1, CALN1, ADD1, SELENOW, HINT1, NEGR1, MOBP, PARD3B, CPB1, PLCXD1, DYSF, NRGN, CLVS1, NFASC, KCTD8, AK5, BCL2, GPI, BBS2, LAMA2, MITF, C1orf122, PLPPR1, S100B, ADGRL3, GRIA4, MT-ND4, ERBB4, ANKUB1, NKAIN2, LRRTM4, SLC5A11, GAPDH, GRIA2, SELENOP, MT-ND3, OSBPL1A, ITGB8, KCNMB4, PLP1, NAV2, HS3ST5, ADAMTS14, SORCS2, TMEM125, TUBA1A, WWOX, HSPA1A, CCDC200, CNTNAP2, TXNIP, HEPN1, SGK1, SVEP1, CD9, PDE4D, ITPKB, GRIK2, GREB1L, IKZF2, MAGEC3, EVA1C, MAML2, GLUL, ZBTB16, RTN1, CHRM5, NRXN1, AMZ1, KIF19, PTPRJ, FIS1, KAZN, PALM2AKAP2, GRID2, DYNLL1, PDE1A, DTNA, SERF2, KLF9, RANBP17, NEDD4L

Column: pnas.2114326118.sd08.xlsx-OPC-gene_name
Genes (144): GALNT13, SLAIN1, SGK1, BEST3, GABRB1, CA8, CNTNAP2, OLIG1, COL5A3, HYDIN, PIK3R1, COL9A3, NKAIN3, ACACB, PMP2, HIP1, NRGN, FBLN2, MROH9, GRIA4, MT-ND4, EEF2K, BASP1, FOXO1, PTN, EVA1C, GAPDH, SEMA6D, MPPED2, ZMYND8, CNTN4, UTRN, MAML2, KCNB2, TSHZ2, TNKS, CNTN5, ADAMTS6, LDB2, NRCAM, NRXN3, RBFOX1, BCAN, SMOC1, MT-CO3, APCDD1, PCDH11X, CNTN3, ALK, ZFPM2, POU6F2, CREM, HEPN1, KCNH5, TXNIP, SHC3, PREX2, KCNJ3, ZBTB16, ANO4, LRRN1, PSD3, GPR158, MGLL, GRIP1, RPL13, USP54, MT-CO1, NEBL, ATP13A4, APOE, PRICKLE1, KIF19, FMNL3, HES4, CRISPLD2, GALNTL6, NTNG1, DOCK5, ZDHHC14, DGKB, HIF3A, MT-CO2, TUBA1A, PALLD, NELL1, PDGFRA, HSPA5, PGRMC1, CTNNA3, KAT2B, TRPM3, CRIM1, RIT2, PDZRN4, GRIA1, COL9A1, NLGN4Y, TMEM132C, LIFR, C2orf72, KLHL1, KCNQ3, BRINP1, KCNIP1, ITGA8, VEGFA, GPC5, GRAMD1C, PTPRO, CASK, FKBP5, NT5E, SIRT2, PDZD2, SPOCK1, PYGL, SEL1L3, HES5, ABCC8, GPR17, LPL, HLA-B, PARD3, ARL17B, SAMHD1, DGKG, PIP4K2A, NKAIN2, ITM2C, NR6A1, RAB31, CACNG5, LUZP2, TLL1, MKLN1, MT-ATP6, SYN3, VIPR2, PRKAG2, MT-ND3, NKAIN4, PEX5L, PDE3A

Column: pnas.2114326118.sd08.xlsx-Per-gene_name
Genes (869): LAMA4, NRG3, CEBPB, YBX3, GALNT10, APP, BST2, COL5A1, ABCA8, HNRNPF, RIMS2, FNDC3B, UPB1, NOTCH2, LRRC28, RAB22A, AATF, SLC13A4, FHL5, CEMIP, PDXDC1, CSF1, RUNDC3B, POU2F1, ARNT, NHS, HLA-B, NTN4, PALLD, EPHA3, WNK2, PPM1L, RNF220, RECQL, ARL1, PPP2R5A, ELOF1, CDC42EP4, YWHAE, MDM2, SLC38A6, FKBP5, ESYT2, FAM20A, GXYLT2, TENM4, FBXL7, PSD3, FOXO1, GPR85, MRI1, FHL2, UEVLD, HSPA5, PLEKHH2, PUM2, RPL8, ITM2A, IFITM3, RAB28, TNFRSF19, IQGAP2, RBAK-RBAKDN, ABCB1, IPO11, TUSC3, CNTN1, TBL1XR1, CEP57L1, SIPA1L2, TAX1BP1, BEX3, KALRN, SDCCAG8, ARHGAP42, PPP1R13B, MDGA2, ADAM22, NBL1, BCL2L13, DDX55, MERTK, ZNF765, LTBR, ZNF322, RAF1, EFCAB11, LAMTOR5, FSD1L, PDE1C, NHERF2, TP63, NDUFAF2, ZER1, DCLK1, PDE10A, CTBS, MKLN1, RPS6KA2, MYRIP, CCPG1, CRISPLD2, NR4A2, CHD2, RPL10, CNIH3, ARPC5, CENPC, C16orf89, MDC1, IGF1R, RNF170, EFHD2, ELL2, FAT4, ABCA10, ACSS1, LRRC37A2, MACROD2, NUP42, AGRN, EIF4A2, FHOD1, ROR1, CALM1, SEMA6D, GCLC, ABI2, KIAA1217, DPYSL2, PLTP, CAMLG, CD81, RHOB, LCNL1, EHD2, NSL1, YBX1, DPYD, EPS8, TMBIM1, PDK4, ATP1B3, NET1, RASGRP2, FSTL1, SORBS3, ITGA10, TMEM204, TSC22D3, FAF1, MKNK1, PHLDB2, FAM168A, PDK1, IFI27, SMNDC1, ACTR2, SLC35D1, SLC6A17, NAALADL2, GRM8, AADAT, TXNIP, CIAO1, LRP1, RNF115, MT2A, ADAM23, ABCG2, LPP, EAPP, MDFIC, ANKUB1, PRKAG2, SIK2, DPY30, SUGCT, XRCC5, FRZB, OPA3, TMTC2, MT-ND2, NCOA2, SH3KBP1, GPD2, MAF, COL12A1, COL5A3, PGGHG, NKAIN2, NTM, PINK1, OSBPL9, AKAP13, CCSER1, MYLK, SMIM3, COL4A6, ATP8A1, WWTR1, PDE8A, IL16, COL4A4, PIP5K1A, USP54, HSPG2, COMMD10, CAP2, KPNA5, CMTR2, MADD, CD320, INPP4B, SRGAP2C, SP3, NEK1, PHPT1, NOVA1, DNMT3A, SENP2, VIT, SPOCK2, BTBD9, MYO1E, GPATCH2, SLC41A2, EMCN, DLC1, CDK5RAP1, DENND2A, GJC1, SVIL, TUT7, ITGBL1, XAF1, PITPNC1, BMP5, PSMD1, PDZRN3, PRRX1, TSPAN5, SRSF7, GRIA4, FGF13, KCTD20, RAB30, ILK, EGFR, FOS, FERMT1, CPNE1, ISYNA1, FRMD4B, CSMD1, MCTP2, PSMD12, PRDX5, MCC, TLE1, ADCY2, MAPK1IP1L, DHX15, MT-ATP6, RBM17, ST8SIA1, ADAM12, BMAL1, DOCK10, KDM5A, PIP4K2A, SLC39A11, CALD1, CYP20A1, ANXA6, GPM6B, CACNA1A, APCDD1, SVEP1, ZBTB40, ADGRD1, SIL1, ST3GAL2, PIBF1, CSK, SIGIRR, ABLIM1, WTIP, BCL6, NEFL, CD276, USP9Y, NR2F1, SLC39A10, RHOBTB3, CYCS, LTBP2, WASF1, BUD23, TTN, USP53, SLF1, MYL12B, GPR75-ASB3, ENAH, RNF38, ADARB2, KLHDC3, PLCE1, PIGC, YWHAH, SLC12A2, ARHGAP28, TRPC4, CDKL1, IKZF2, NECTIN2, PLAGL1, EXTL3, SRPX2, AGBL4, RIPOR1, ABL1, ANP32A, HAGH, SCLT1, PRKAR1A, ARPP21, RIPOR3, DCLK2, RMDN1, SRGAP2B, HS3ST4, SAMD9L, CIBAR1, AKR1C2, ADNP, RPL41, DSCAM, KCNH8, SLC3A2, SAMD12, SERINC5, GNA11, DTNA, SERGEF, CBX3, CASK, GPC6, AEBP1, NAV3, ZNF33A, CLSTN2, RAD17, TPCN1, HINT3, LDLRAD4, CYTH3, PTN, CLK1, SOCS5, SNU13, PHLDA1, NDUFV1, ZNG1E, SMAD6, ME3, DAAM2, MYO1B, ABLIM3, AGAP2, ZNF397, CAMTA2, F3, ADAMTS17, GAB1, SYNJ1, FBN1, ITGA8, GRM7, PIK3R1, PCDH7, ABCC5, PRKCB, PLEKHA7, ROBO2, MGAT5, PACSIN2, RUNX1T1, LZTS1, DENND3, LHFPL2, PRKD1, DPP10, NTN1, TRPM3, DCUN1D1, GMDS, APOLD1, LPL, GBF1, PON2, TRMT61B, TBX18, S1PR3, UBA2, CCN2, NAMPT, RANBP3L, USP33, AHI1, ARHGEF7, STAT3, NCBP3, GPC5, FMNL3, SLC22A3, SLC38A11, ZNF385D, SLC7A5, RAB21, TUBB6, PIK3R4, PPARGC1B, AQR, PPP3CC, GPBP1L1, CEBPD, KCNAB1, ZIC5, AFDN, CDH2, RNF187, ADAMTS12, GHR, MYO9A, BICC1, PAMR1, ZNF331, COL1A1, PLEKHG1, NALCN, CCDC200, AFF4, DAGLB, RANBP9, CYP4X1, TOM1L1, TMEM178B, KSR1, MLLT3, MFGE8, ENOX1, ZHX2, PDE7A, FGF1, FBXO33, ETV1, STRAP, PCCA, PCOLCE, LY6E, TAF1B, SYT1, EXT1, FERMT2, ERGIC1, DLGAP2, P2RY14, COL3A1, ASCC3, ZNF846, HEG1, DNAJC9, FAM3C, TET1, SP100, STAT1, TMTC1, PTPN13, OSBPL1A, APOE, KIAA1755, NID1, RPL6, PTPRS, PCBP3, DISC1, OLFM1, LUM, COXFA4L2, GRIA3, HMGXB4, ALKBH7, WDR11, RGS12, RPS25, RAVER2, LPGAT1, CARD8, HSP90B1, TAB2, ZBTB16, STXBP5L, DNAH11, GRIK2, FKBP8, CLDN5, LRRC37A3, KCNK2, RNF216, FLI1, VCL, TPTEP2-CSNK1E, PPM1H, XYLT1, TNIP1, CLMP, SLC24A3, ZIC2, SEPTIN9, ABCA5, SGCD, GABARAPL1, LTBP1, GNAS, CA4, ITIH2, ABHD3, MGP, RNASEH2B, ZNF213, CRELD1, CAND1, MT-ND3, NLGN4Y, MAST4, TMEM127, SRGAP2, TNIK, ZCCHC24, C2CD2, PDE2A, SEMA5A, IFRD1, PTBP1, MT-ND5, HSD11B1, SLCO1C1, EIF4B, SORT1, FBXO32, HSPA1A, MRNIP, CSMD2, GABRE, SLC38A2, SECISBP2, ZDHHC14, FGF14, FGD5, BAIAP2L1, SLC30A5, DAPK2, ZNF420, RAI2, KCTD3, ARHGAP12, MT-ND4, PAPSS2, CHMP5, SLC19A1, CSPG4, SSPN, SARAF, CYP1B1, ID1, FGFR1, NUCKS1, FOXP2, TGFB2, PAK3, KPNA4, ROBO1, LSAMP, SYMPK, WDR20, LRRC58, GRAMD2B, RBFOX1, FRMD4A, CLIC4, MLH1, ANKRD36C, SEM1, MGMT, HDLBP, PER3, SNX29, DPP6, ZBTB46, ARMCX3, GTF2IRD2B, UAP1, MARCHF5, ATP10A, PRKG1, RANBP17, DIP2B, RRBP1, RERGL, NFKBIA, NALF1, ST6GALNAC3, ZNF462, ANKRD50, PPHLN1, MT-CYB, PLD1, PELP1, PARVA, LTBP4, NRXN3, MCPH1, NEGR1, PTH1R, C19orf53, MTSS1, SRRM2, PIGK, FGD4, GSN, TMED8, TLK1, TBX2, GPX3, NFIB, DYNC1I1, ADAMTS9, RHOJ, RASAL2, GLIS3, AAMDC, YAP1, CCN1, GPC4, SH3PXD2A, C11orf96, TNPO1, PLXNA2, EXOC2, DDIT4, SNCG, KANK3, GNAQ, AMPH, CAMK2D, ZNF423, RGS4, PDE1A, COL18A1, PLEKHA6, THRB, CABIN1, TACC2, PKP4, ZNF483, SNED1, TEFM, DLG2, PRICKLE1, LONRF3, FGF12, PPP1R10, MMS22L, NR1D2, FGFR2, ZBTB38, TNS1, PLXNC1, DNM2, FAM184A, ASPN, PTPRN2, RYR2, DLGAP1, COL7A1, FMNL2, EFNA5, CYRIA, DSCAML1, PCSK7, FBXW8, OGA, ERP29, ZMYM2, ZNF274, ADGRL2, PEX6, ARL17B, KIAA1671, AGPAT3, CCND3, SIDT1, PCMTD2, TBC1D22A, LRP1B, NUCLEOLIN, EDN3, ALDH1A2, A4GALT, KCNB1, LMO4, DCHS2, COL11A1, KHDRBS2, CTNNA2, ZC2HC1A, SOX5, MATN2, WDR27, SPICE1, CCK, MAOA, ANGPT2, THUMPD2, ADGRA2, BTBD1, STXBP4, RAPGEF5, EVA1C, CYSLTR2, GGT7, SEC22B, MTURN, NRGN, CPED1, RGN, THSD4, RLIM, FAR2, RCAN2, NUFIP2, OGN, NR2F2, IL4R, FBXL4, ARHGAP10, ISLR, TANC2, ATF7IP2, FUBP3, LRRTM4, SLC7A11, CELF1, ATXN7L1, SPARCL1, MPDZ, RAPH1, TPM1, TESK2, BNC2, KANSL1, TMEM184B, RNF14, ADCY1, CHPT1, IWS1, ATG4B, APTX, FUT8, PLAA, COL15A1, EPSTI1, PTPRD, BACH1, SMG6, LAPTM4A, ALDH7A1, TRIP11, TMEM132C, XRN2, CCDC102B, CRACD, TULP4, FLRT2, DGKB, KAZN, PRMT9, PPCDC, IER2, LRRC4C, ABHD2, NUP210, MYO6, MYL9, FGD6, RIN2, MT-ND1, NUP205, CPLX1, ARF4, SHQ1, MED28, NDUFB7, JADE1, IFI44L, TOP1, ADGRE2, AKAP12, VPS41, MLIP, AKR1C1, PGR, PRDX1, PATJ, SLC30A10, TBC1D13, RALYL, GPCPD1, CUL3, PAG1, COL4A5, USPL1, PTEN, HMGCLL1, PRTG, CNTNAP2, XPO1, GABBR2, JUNB, UBE2E1, GTPBP1, TACC1, HIF3A, PHACTR1, NRXN1, INO80D, OAF, ENG, TRAK1, COL1A2, ADAM33, SGIP1, PRRC2C, CERS6, JUN, GPR155, PAK2, SLIRP, ITGB5, HSP90AA1, RPS2, STAC, CPT1A, COG6, FCF1, DAB2IP, MX1, KCNIP4, DOP1B, ANKS1B, CSRNP1, FAM228B, RAN, TMEM108, RALGPS2, VAC14, CPM

Column: pnas.2114326118.sd06.xlsx-Ast-Unnamed_0
Genes (633): TRIO, EMID1, COL5A3, NPL, TPD52L1, ASPNAT, WLS, PFKL, TAF1C, LDB2, SORT1, PLCG1, ETV5, CSMD3, FTO, RFTN1, AGBL4, CACNB2, IMMP2L, CKB, ACSS3, CHRDL1, CALM3, LIMK2, MAML3, MACROD2, GAB2, CD44, ITPKB, GABBR1, UNC5D, LRRIQ1, MAP1LC3B2, ATP1B1, SLC25A29, GNA14, ITGA7, SYNE1, OTUD7B, MFHAS1, GNA12, LENG8, CTNNA3, SLC39A14, RAD51B, SLC25A18, DIPK1C, ASIC1, BICC1, TPST1, SLC24A4, ARPP21, DENND4A, CACNA1B, CNN3, CLCN7, STK32A, GRID2, C3orf70, COLEC12, ZNF98, FOXP1, SON, RHOJ, SHC2, DIO2, ABI3BP, FASN, SGMS1, NRBP2, KAZN, AFF3, ME1, ACAP2, HES5, TOM1L2, AQP1, KLKB1, PARD3, UTRN, KIFC3, BRINP3, NDRG2, DCLK1, DGKG, OLFM2, SETBP1, MEF2C, TSPOAP1, CSMD1, CXCL14, ERBIN, SH3GLB2, USP54, PDE7B, PRKD1, PTCHD1, WIF1, AHNAK, CALN1, RHOBTB3, ADCY2, SLC25A48, HTRA1, CDC42EP4, LRRC7, ALDH1A1, SLC7A10, FBN1, TSC22D1, AHCYL1, CHST1, SYT1, SLC25A33, TNK2, CACNA1A, SCLT1, GPS1, SEMA3D, RORB, LRRTM4, PALLD, KCTD8, TUBA1B, PDGFC, CLUH, HES4, ADGRB3, CTXND1, SUGP2, OAF, GPC1, ELOVL2, L3MBTL4, LRRC4C, AQP4, OPCML, SLCO1C1, PAMR1, ENO1, IDI1, PDE3B, ALCAM, LDLRAD4, HAGHL, SPEG, LTBP1, HS3ST5, DIP2B, CIRBP, QTRT1, CLEC16A, PLEKHA5, DOK5, NPEPL1, SNRNP70, XYLT1, C1QTNF4, NALF1, SGCD, CLSTN1, TTYH1, NFATC4, VWCE, BOC, SRSF2, PDZRN4, ANGPTL4, LRIG1, GFAP, RASL10A, ALPK1, INSIG1, VEGFA, KCNJ3, CD109, MSMO1, HMGCS1, EGLN3, ID1, RIMS2, ACSS1, VSNL1, SEMA3B, ATP6V0E2, TRAF4, APOLD1, UCHL1, ADGRG1, MYRIP, EDNRB, PKIA, SLC4A4, FYN, KHDRBS2, BCKDHB, ANKRD9, NME3, VAV3, PIP4K2A, PYGM, LRFN2, PLXNB1, ABCD2, KCNA2, GMPR, BNC2, CCDC200, NKAIN3, GINS3, LSS, PPP1R3C, PABPN1, AKAP10, MED13L, RGL2, HLA-E, EVL, CNTNAP3B, EPHB1, SERF2, PLCB4, NWD1, MIB2, TEX9, PDE1C, MLC1, HIPK3, APC2, SLCO3A1, TMEM184B, KCNIP1, STAT3, SNED1, ATP9A, LMNTD1, CBFB, RIMS1, LCN12, FTCDNL1, SREBF2, ZFP36L1, KIAA0930, CFAP54, DDX5, SNAP25, RAPGEF3, MOB3B, CRACD, LRRC3B, FAM171B, B4GALNT4, GABRA2, MRPL41, SLC1A2, STXBP6, CSPG5, BCL2, SAT2, FRMD4A, CPNE8, GAB1, C1RL, FRY, NAV2, SEL1L3, F3, ZBTB16, CAMK4, UGCG, PAM, MAP1LC3A, MKLN1, PTPRG, BRSK2, CCDC85A, PRELID2, WDR6, SLC13A5, DAAM2, MAPK11, WDR49, ARL17B, HSPB8, TPD52L2, CEP112, NSMF, SREBF1, TMEM108, NRGN, GRM3, CASKIN1, ZDHHC14, DYNLL1, PRRX1, HPSE2, ST6GALNAC3, GPSM1, SMAD1, GRIN2C, LYN, IGF1R, ATP8A1, IRS2, UTY, INPPL1, WDR17, NCKAP5, HILPDA, ASAP2, PTPRS, MAN1C1, ENHO, DGKZ, JUND, FBLN1, TTYH3, ST8SIA1, H2AC6, MBNL1, GSN, BASP1, ANKRD28, DAAM1, EPM2A, ADAMTS17, PSD2, LAMA4, TMTC1, NEO1, NTM, REV3L, ATP1A2, MGAT4C, OSBPL6, CNTNAP3, ITGB8, KLF7, EMP1, THSD1, RYR3, ACAP3, KIFC2, FGF12, ATP2B4, KCNIP4, SERPINI2, HEPH, MAPK12, TAB2, NFIA, NCAN, TMEM59L, APOE, CRYAB, SEMA4A, ADGRL1, MAOB, FSTL5, DLC1, ZFPM2, SFXN5, TECR, DISP3, TLN2, TRPM3, SORBS1, MT-CO1, SNX21, GADD45G, TAFA1, TSC22D4, EGF, IFITM3, METRN, TNS1, PLD5, PRKCB, NOTCH1, GRAMD4, ATP2C1, RUFY3, FAP, RNF182, SYMPK, ARFGAP1, MYO9A, RASSF4, MICALL2, CYP46A1, MYLK, SYTL4, RHOT2, CLIC4, MYO10, HSP90AA1, FKBP5, PTN, MMD2, PHKA1, CHI3L1, HMGCLL1, HES1, RETREG1, FTL, ST6GAL1, NDRG4, SLC15A2, GPT, SLC35F1, MRAS, IZUMO4, PMP22, ANKDD1A, NFAT5, AKAP8L, COL11A1, C2CD2, ESRRG, MYORG, OSMR, SRSF5, SPRED1, RHBDL3, SEMA5A, ATP5F1B, TXNIP, CDH4, PPFIA2, PUF60, KNDC1, ANO6, LCAT, EFR3B, SNTA1, SNTG1, BRINP2, CNTN1, SCD, GAREM2, GALNT15, HSPA8, PLA2G5, GRIA2, MDGA2, PGCKA1, RAD18, DPP7, SERINC5, IRAG1, PLXDC2, SMAD9, DMPK, D2HGDH, CEBPD, KCND2, MVD, PLSCR4, SELENBP1, LRP1, GPC5, FGFR3, CAMK2D, CEP85L, EXOC4, GRIA1, MIPOL1, CHKA, GYG2, MPPED2, CA8, ROR1, FAM184A, NFASC, SLC9A9, KCND3, ACACA, CNTNAP2, PNPLA7, ARHGAP26, VEGFB, SRRM2, MARCHF3, LAMA2, CDC37, GNAO1, PREX2, HSPA1A, ZNF608, DNAH7, KAT2A, DEPP1, TANC1, ATP2A2, CREB5, STMN1, CTBP2, ID2, SLC8A1, AGL, RNF19A, ADAMTS10, PAQR6, EFEMP2, IGFBP7, FAM107A, TPCN1, ATRNL1, CACNB1, ARGLU1, VCAN, PHLPP1, MT1X, TMEM259, GLUL, C10orf90, LCNL1, ZIC1, GRM5, ANGPT1, NAIP, KCNJ10, ANO8, KIF21B, TNC, MFGE8, SGSM2, RGS7, WWTR1, FSTL3, KANSL1, ARHGAP24, TMEM132B, CRISPLD1, CACNA1C, MXD4, ELL2, HMGN3, CAB39L, PRKX, SLC44A3, OLFM1, SNRK, CAST, SLC7A2, HIP1R, SEC14L1, NDUFS7, MAP7, YBX3, NLGN4Y, GRINA, DPYSL2, FXYD1, ADAMTSL3, RBFOX1, MGST1, ADGRB1, PLCE1, SLC27A1, C2orf72, LRMDA, RFX4, ADAM12, PLSCR1, CP, CCK, CAMK2G, LMTK1, AIFM3, TSHZ2, HIF3A, ASRGL1, AMZ2, RERG, ENTREP1, MAP3K14, GPR37L1, CHD9, KCNN3, CALD1, TMEM132A, WWOX, GLIS3, AFF1, SLC14A1, LRRC4B, CPE, MTM1, RALYL, CACNA2D3, SNORC, HDAC4, RGL1, ACADVL, COL21A1, CST3, PPP1R12B, GATD1, NREP, COL16A1, STRIP2, PCLO, PEBP1, DNM3, FGF2, FTH1, SOBP, SH3BP2, GRIK2, GLI3, PRUNE2, NRXN1, DTNA, HSPB1, SIGIRR, CERS6, CARMIL1, SYNPO2, ABCC9, RPS6KA2, ARHGEF3, ATL2, BAG3, OSBPL11, MATN2, PCDH7, ITGB4, BCL6, SESTD1, SDCCAG8, SLC6A1, BCAN
